Paper: PMC7078234
Gene lists read by software from the paper's tables and supplementary files (Rummagene). Names were converted to human gene symbols, whatever the organism studied; row order is not kept.

Column: 41398_2020_Article_777.nxml--Gene
Caption: using a larger eQTL dataset from PsychENCODE29, which consisted of more individuals (N = **1**)  Detailed information about the significant genes in SMR analysesStartAC068057.2ZKSCAN7ZNF502ZNF501NEK4B3GALTLLRFN5AREL1TRMT61ADCC
Genes (9): AREL1, ZNF501, LRFN5, ZKSCAN7, TRMT61A, NEK4, B3GLCT, DCC, ZNF502
